Paper: PMC7005804 (part 3 of 3)
Source: Rummagene, which extracts columns of genes from supplementary tables. Genes are given as human symbols even where the study used another organism, and not in the table's order.

Column: 41598_2020_58123_MOESM2_ESM.xlsx-B-ensembl_gene_id
Caption: Dataset 1
Genes (280): IFNAR2 MAP2K2 BIRC3 WNT5B GRIN2A RRAS ITGA11 TRAF2 WNT7A COMP WNT5A FZR1 CACNG8 ETS2 FZD7 ARHGEF4 GNAQ INSRR BCL2L1 NUMBL TBX3 CCL17 ITPR3 GNA12 CACNG5 CACNG7 CD274 FZD1 PTGS1 GP6 IRAK2 PLA2G4D FLT4 NFATC1 NFATC2 NTF4 PTCH1 DLL3 LSP1 LRP5 BNIP3 RALB CCR7 ADCY5 CTTN RBPJL CCND2 ADORA2B ATP6V0A2 FGR RALGDS CACNG6 ICAM1 MAPKAPK2 CTSH MAF PRKCZ WNT9A MMP9 TRAF3 GNG4 GABARAPL2 ZFP36L1 NOS3 NOTCH3 NLRP3 SLC2A5 EGFR ITGA5 ADCY9 RPTOR IRF1 HDAC4 TSC2 CASP2 CASP8 GNAS SMAD3 PRKCQ EPHB4 GNG12 LYN PMAIP1 RRAS2 IL5RA TBX21 TBXA2R CLEC7A ADORA2A LAMB4 PAK4 PTPN1 THRA PRL CCND3 LAMC3 SHC2 EIF2AK3 ABLIM2 IL12RB1 FLT3 PRKCA MKNK2 GNA13 SMAD6 CALM1 VAV2 CNTFR CTBP1 JAG2 FOSB CTBP2 PSEN2 TCF7L1 IKBKB CX3CR1 IL10RB IL2RA ATP1B2 RPS6KA2 WNT10A NPY1R BCL2 RORC AXL ARRB1 CARD11 BIK CTSB NTRK1 TNFRSF1B OXTR ATG4D NCF2 ZNF516 ARPC4 BMP2 STAT3 GATA3 KCNJ6 IL1R2 BID DTX1 COL4A1 NOD1 FAS EFNB2 GNG11 CXCL12 ADORA1 TYK2 PIK3R5 IL4 CTSC PDGFB CFLAR MAD1L1 CACNG4 GAS6 UNC5A TGFB1 COL4A2 SMAD1 PTGER4 APC2 TIRAP FZD10 RASGRP3 PRKAB1 CD80 BCR GAB1 NTN1 IL22RA2 LCK CDKN2A IL2RB PARD3 PIK3CD WASF2 VDR COL9A3 FLT3LG GPER1 IFNGR1 EPHB3 ADCY7 HEY2 TGFBR2 MAPK1 SMURF1 NPAS2 IL1B CAMKK1 NOTCH1 PIK3AP1 GNB1 INSR EPAS1 LAT WNT7B MAP2K3 GLI3 CACNG2 HGF ATP6V0A4 PTCH2 NCOR2 IL15RA SV2B GRIN2D BCL3 SOCS2 ZBTB16 EPHA2 PIK3R1 ACVR1B ATP1A1 BAIAP2 ARPC2 DNM2 DAB2IP ETS1 EFNA3 AKT2 ATP1B1 RRAGC HDAC7 SERPINE1 PLA2G4C INHBB MAP2K7 SQSTM1 CREB3L3 CACNA1C JUP RASGRF1 TGFB3 SPHK2 ACKR3 SYK PREX1 PRKCE ATP1A3 TRAF1 GNAI1 EFNA2 SPHK1 ARHGEF1 IL21R IGF1R TCF7L2 PPARD EZR DNM1 CACNG3 FHL2 NTF3 P2RY12 RAC1 PLCG2 CD209 FGF6 SH2B2 EPHA8 ATP6V0A1 IL27RA IRS2 TCL1A FCER1A VAV1 GRB2 PKMYT1 NGFR NOS2 ITGA6 GNG7 CAMK2A KLF2 GATA4

Column: 41598_2020_58123_MOESM2_ESM.xlsx-B-Alias
Caption: Dataset 1
Genes (285): GNG4 FZD10 NTRK1 HEY2 GNG12 PTPN1 COL4A2 SLC2A5 MAPKAPK2 CCND2 CTSB ATG4D COMP IL27RA GAS6 ICAM1 PLA2G4D CD274 NTF3 CLEC7A CACNA1C BIK GNAQ DLL3 MAD1L1 DNM1 WNT9A GNA13 TIRAP WNT5B COL4A1 PSEN2 P2RY12 EFNA2 PIK3R1 TRAF3 KCNJ6 FCER1A GABARAPL2 PTCH2 EPHA2 IFNGR1 ACVR1B TCF7L2 MAP2K3 SH2B2 MAP2K2 CD80 HGF MAPK1 IKBKE LAMC3 SPHK1 INSRR RORC NOS2 SMAD3 MKNK2 GLI3 CALM1 GATA3 ADORA2A RRAS DAB2IP COL9A3 CACNG2 CYFIP1 INSR IL1B FGR SPHK2 CXCL12 THRA ITPR3 FZD7 EPHB4 CACNG6 LAT NOS3 IL21R EPHA8 GP6 HDAC7 CTTN PRKAB1 ATP1A1 NLRP3 ADCY9 NPY1R SMAD1 INHBB KLF2 ATP1B1 PAK4 CASP8 BNIP3 PRKCZ PKMYT1 NOD1 CACNG5 CFLAR CACNG3 CACNG7 BID NFATC1 GRIN2D ADCY7 NUMBL TGFB3 SOCS2 UNC5A OXTR MEF2B PIK3AP1 EIF2AK3 MAF SQSTM1 TGFB1 IRAK2 MMP9 PLA2G4C PIK3R6 CTSH IRF1 STAT3 ARPC2 IL1R2 NOTCH1 RPTOR ADORA1 AKT2 LSP1 ADORA2B RALB CCR7 NTF4 ABLIM2 ATP1B2 EFNB2 RALGDS RASGRP3 WNT10A GNAS LRP5 ATP6V0A2 TRAF2 PREX1 VDR IL4 ARRB1 ETS2 CDKN2A GAB1 WNT7A GPER1 IFNAR2 TNFRSF1B BCL3 CAMK2A ADCY5 PTCH1 LYN PDGFB PIK3R5 CASP2 GNAI1 CREB3L3 IRS2 TRAF1 DTX1 DNM2 CCL5 CAMKK1 BMP2 CTBP1 CX3CR1 EPAS1 PTGS1 IL2RB RRAS2 EPHB3 FLT3LG NPAS2 TBX3 ATP6V0A1 WNT5A BIRC3 IL12RB1 TYK2 SMURF1 FOSB BCR ETS1 EFNA3 SYK ARHGEF1 PRL IKBKB CARD11 RAC1 FZR1 SMAD6 APC2 GATA4 CACNG4 EGFR TCF7L1 RPS6KA2 ARHGEF4 GNG7 FAS PLCG2 ARPC4 SERPINE1 SV2B ITGA5 CTBP2 PRKCA EZR MAP2K7 GNG11 BCL2L1 CTSC PPARD BAIAP2 WNT7B FZD1 JUP NFATC2 FHL2 PARD3 ATP6V0A4 TBX21 PTGER4 CD209 GNB1 IL5RA NGFR WASF2 GRB2 ZNF516 IL2RA RRAGC IL22RA2 TCL1A IGF1R ZBTB16 FGF6 ITGA11 GNA12 NCF2 PIK3CD ATP1A3 ZFP36L1 NTN1 IL10RB NCOR2 RBPJL TBXA2R LCK CCND3 VAV1 TSC2 AXL LAMB4 ITGA6 IL15RA ACKR3 JAG2 VAV2 PMAIP1 FLT4 CNTFR PRKCE TGFBR2 CCL17 NOTCH3 HDAC4 BCL2 SHC2 CACNG8 PRKCQ RASGRF1 GRIN2A FLT3

Column: 41598_2020_58123_MOESM2_ESM.xlsx-C-Alias; 41598_2020_58123_MOESM2_ESM.xlsx-C-display_name
Caption: Dataset 1
Genes (285): RBPJL PIK3R5 PKMYT1 EPHB4 CACNG5 THRA GNG4 MMP9 GRB2 ARHGEF4 CNTFR COL9A3 IL4 ATP6V0A2 CTBP2 UNC5A NLRP3 VAV2 IFNGR1 SV2B JAG2 ACKR3 CCL17 EGFR IL22RA2 GNB1 SHC2 CACNG7 NGFR CX3CR1 LSP1 IL21R CREB3L3 SERPINE1 TGFBR2 SPHK2 EZR IL1R2 PTCH2 ICAM1 NOS3 MAPKAPK2 FHL2 PRKCA PARD3 FLT4 IL27RA CYFIP1 SQSTM1 LAT EPAS1 TYK2 CCND3 CFLAR NFATC2 LAMC3 DAB2IP FZD1 ACVR1B FGF6 TCL1A MAP2K7 CCR7 NTRK1 NPY1R GNG12 ITPR3 ADCY7 PRKCQ NCOR2 JUP SLC2A5 PRKCZ LAMB4 GPER1 WNT5B SMAD1 PREX1 SOCS2 PRL RALGDS INSRR BCL2L1 LYN LRP5 IRF1 NTF4 RASGRP3 ETS1 HEY2 TRAF3 FZD7 BID TNFRSF1B OXTR WNT7A NFATC1 INSR RAC1 IL15RA HDAC4 FOSB NOTCH3 PTPN1 PIK3AP1 CACNG8 PLA2G4C ATP1A1 ATG4D MAD1L1 ADORA1 IFNAR2 RORC IKBKE GATA4 PSEN2 RRAGC COMP DNM2 TCF7L1 GNG7 ATP6V0A4 PIK3CD EPHA2 FCER1A SMURF1 NCF2 TSC2 WNT5A CACNG3 ATP1B1 EFNA2 FZD10 APC2 ARPC4 PIK3R1 PRKCE ADCY9 MAP2K3 TBX21 BIK SH2B2 INHBB PAK4 EIF2AK3 IL1B BMP2 ZBTB16 BNIP3 RALB GRIN2A MAF COL4A2 PPARD IRAK2 IKBKB CTSB ATP6V0A1 SMAD6 NTN1 CALM1 GNAQ GP6 KLF2 PLA2G4D VAV1 ITGA6 PTGS1 CLEC7A AKT2 CD209 GRIN2D CTTN EFNB2 ZNF516 EPHA8 BIRC3 TIRAP FZR1 ZFP36L1 GATA3 MAP2K2 GNG11 CAMK2A DTX1 NOD1 ATP1A3 ADORA2B TGFB1 WNT10A TGFB3 IRS2 HGF PDGFB NOTCH1 IL2RA ATP1B2 HDAC7 MAPK1 CD80 IL2RB EPHB3 GABARAPL2 TRAF2 ADCY5 RRAS NOS2 PIK3R2 PMAIP1 ABLIM2 PLCG2 PRKAB1 MKNK2 LCK NTF3 GAS6 DNM1 CASP2 RPS6KA2 ADORA2A BCR TCF7L2 WNT9A GNAI1 AXL CDKN2A KCNJ6 CACNG2 BCL3 ARPC2 IL12RB1 CACNG6 DLL3 IL10RB CTSC GAB1 EFNA3 CTBP1 FLT3LG RASGRF1 CTSH ARHGEF1 RRAS2 IL5RA ITGA11 GLI3 PTCH1 CD274 ITGA5 IGF1R CACNG4 CASP8 SPHK1 VDR GNA13 RPTOR FGR SMAD3 CARD11 CAMKK1 BCL2 TBXA2R COL4A1 SYK TBX3 BAIAP2 GNA12 STAT3 CXCL12 TRAF1 NPAS2 CCND2 ETS2 FLT3 CCL5 PTGER4 WASF2 P2RY12 ARRB1 MEF2B NUMBL FAS CACNA1C GNAS WNT7B

Column: 41598_2020_58123_MOESM2_ESM.xlsx-E-Alias; 41598_2020_58123_MOESM2_ESM.xlsx-E-display_name
Caption: Dataset 1
Genes (45): ICAM1 NOS3 TYK2 GNG11 PIK3R1 IL4 BCL2L1 BCL2 PIK3CD HGF SYK PRKCA CCL5 MMP9 GNG4 IKBKB FAS VAV1 CASP8 GNB1 WNT5A TGFB1 MAP2K7 GNG7 PRL CCR7 CXCL12 PIK3R5 GNAI1 RAC1 STAT3 LCK INSR GNG12 IL1B MAPK1 NOTCH1 AKT2 CDKN2A IL2RA GRB2 EGFR LYN CALM1 IGF1R

Column: 41598_2020_58123_MOESM2_ESM.xlsx-F-Alias; 41598_2020_58123_MOESM2_ESM.xlsx-F-display_name
Caption: Dataset 1
Genes (139): LAMC3 ATP6V0A4 CACNG6 CTSB INSRR CACNG3 CACNG4 CD274 BIK ZBTB16 ABLIM2 WNT10A IL15RA PKMYT1 ETS2 NPAS2 ACVR1B LAMB4 PLA2G4C FHL2 ZFP36L1 KCNJ6 BAIAP2 HDAC7 CREB3L3 SOCS2 ATP1B1 CNTFR RORC FZD10 FGF6 JAG2 MAPKAPK2 SLC2A5 IL5RA BID HEY2 CTSC CX3CR1 MAP2K3 GRIN2D FCER1A ATG4D COMP CTSH DLL3 MAD1L1 CACNG5 IL27RA LSP1 ATP1A3 RPS6KA2 PREX1 TIRAP GAS6 NTF4 MEF2B BNIP3 ITGA11 COL4A2 EPHA8 PIK3AP1 IFNGR1 CTBP1 CTBP2 ARHGEF4 PTCH2 GP6 IRAK2 PARD3 NTF3 CACNG7 IL21R BCL3 PTCH1 ATP6V0A1 NLRP3 IFNAR2 FLT3LG DAB2IP SV2B COL4A1 GRIN2A PLA2G4D CARD11 MAF UNC5A CCL17 ATP1A1 EFNA3 NUMBL TGFB3 TBX3 MKNK2 CYFIP1 TCL1A IL22RA2 NOD1 THRA INHBB FOSB ATP1B2 PSEN2 PMAIP1 CD209 PTGS1 NCF2 EPAS1 IL10RB IKBKE SH2B2 AXL APC2 DTX1 RASGRP3 KLF2 CACNG2 SPHK2 GABARAPL2 RRAGC WASF2 HDAC4 RBPJL ATP6V0A2 CACNG8 CLEC7A PRKAB1 ITGA6 SMAD1 IL1R2 NTN1 RALGDS ZNF516 CAMKK1 NCOR2 PPARD EIF2AK3 COL9A3 FZR1

Column: 41598_2020_58123_MOESM2_ESM.xlsx-G-Alias; 41598_2020_58123_MOESM2_ESM.xlsx-G-display_name
Caption: Dataset 1
Genes (101): EFNA2 P2RY12 NFATC2 GATA3 ADCY7 PLCG2 NPY1R IL2RB IRS2 ADORA2B CD80 EPHA2 RPTOR ADCY5 GNAQ CFLAR RRAS2 IL12RB1 EPHB3 WNT7B ADORA1 TCF7L1 NGFR FZD1 RASGRF1 GNA13 BCR TBXA2R NOS2 PIK3R2 SHC2 SPHK1 EZR TNFRSF1B ARHGEF1 EFNB2 ARPC4 PRKCZ FLT3 EPHB4 CCND3 TCF7L2 SQSTM1 GATA4 MAP2K2 LRP5 ITPR3 ITGA5 SMAD3 CCND2 JUP TRAF2 ARPC2 WNT9A FZD7 WNT5B CTTN TRAF3 PAK4 VAV2 SMAD6 PDGFB LAT TSC2 GNA12 ETS1 TRAF1 ADORA2A CACNA1C NOTCH3 SMURF1 GPER1 IRF1 OXTR NTRK1 TBX21 DNM1 CASP2 ARRB1 TGFBR2 DNM2 RRAS FLT4 GAB1 SERPINE1 PTGER4 PTPN1 BMP2 PRKCE FGR ADCY9 VDR WNT7A BIRC3 NFATC1 PRKCQ CAMK2A RALB ACKR3 GNAS GLI3

Column: 41598_2020_Article_58123.nxml--Density_of_meth_level_differences
Caption: The first principal component (PC**1**)  First 11 genes with the top PC-score based on density of methylation level differences and density of Hellinger divergences*GeneCOX8CMSCMPEG1BLACECTGFUHRF1P2RY1CMTM2CXCR5ID4DDIT4L
Genes (10): P2RY1 MSC ID4 UHRF1 CDK5R1 CLEC11A MPEG1 EGFL7 COX8C CCN2

Column: 41598_2020_Article_58123.nxml--Unnamed_3
Genes (10): P2RY1 MSC ID4 DDIT4L COX8C MPEG1 CCN2 UHRF1 CMTM2 CXCR5
